Paper: PMC12824661 (part 1 of 2)
Gene lists read by software from the paper's tables and supplementary files (Rummagene). Names were converted to human gene symbols, whatever the organism studied; row order is not kept.

Column: BLOOD_BLD-2024-027020-mmc1.pdf-5-CD2; BLOOD_BLD-2024-027020-mmc1.pdf-8-CD2
Genes (6): CD34, CD4, CD44, CD5, CD7, CD8A

Column: BLOOD_BLD-2024-027020-mmc1.pdf-16-kmean_cluster
Genes (50): ABTB2, ACP5, ACSL1, ADCYAP1, ARSG, CCNI2, CD28, CDC42BPB, CDH1, CHI3L2, CR2, CRTAM, CXCL8, EPHB1, ETS1, GAS1, GAS6, GPR15, GZMA, HCK, HES4, IL6R, ITGAM, ITGB5, KCNG3, LRP4, MAF, MAFB, MPO, MTHFD2, MYO7B, NAAA, NAV2, NCF1, NRXN3, P2RY11, P2RY2, PDGFA, PPEF1, PPM1L, PRKCA, RGPD1, RHOU, SH3PXD2B, SHQ1, SPSB1, STAB1, TFRC, TMEM163, TNFAIP2

Column: BLOOD_BLD-2024-027020-mmc3.xls-Table_S11-Notch1_N_only
Genes (494): ABCA1, ABCD3, ABLIM1, ABTB2, ACACB, ACAT2, ACLY, ACP5, ACSL1, ACTN1, ACY3, ADA, ADAM8, ADCYAP1, ADGRA2, ADGRG1, ADTRP, AKAP13, ALDH3B2, ANGPT1, ANKRD12, ANKRD28, AP1B1, APCDD1, ARHGAP5, ARHGEF11, ARHGEF17, ARHGEF40, ARMH1, ARSG, ASAH2, ASCL2, ATIC, ATP1A1, ATP2A3, ATP5F1B, ATP7B, ATP8B4, ATP9A, AZU1, BASP1, BAZ2B, BHLHE41, C1QTNF4, CAB39L, CALR, CAMK4, CAPN7, CAPZA1, CARD11, CARD9, CASKIN2, CAT, CCDC69, CCNI2, CCR8, CCT3, CD180, CD1B, CD1C, CD1D, CD1E, CD244, CD28, CD300A, CD34, CD38, CD3D, CD3E, CD3G, CD6, CD74, CDC42BPB, CDC42EP3, CDH1, CDK18, CDK8, CEACAM8, CEPT1, CERCAM, CFTR, CHD7, CHI3L1, CHI3L2, CHST15, CITED2, CLEC11A, CLEC17A, CLNK, CMKLR1, CNR2, COL16A1, COL1A2, COL25A1, COL4A1, COL6A3, COPB2, CORO1A, CPEB4, CR1, CR2, CRACD, CREB3L1, CRTAM, CSF3R, CSGALNACT1, CSK, CTC1, CTNND1, CTSD, CXCL1, CXCL8, CYBB, CYFIP1, CYP51A1, DBNL, DENND2D, DHCR24, DLC1, DMD, DNAJC18, DOCK1, DSEL, DST, ELFN2, EMID1, EMILIN2, ENAH, ENPEP, EPB41, EPHA4, EPHB1, ERG, ESM1, ETS1, ETS2, ETV6, EVA1A, FADS1, FADS2, FAM167A, FAM171A1, FAM241A, FAM47E, FARP1, FASN, FAT3, FBLN2, FDFT1, FGR, FLRT2, FLT4, FN1, FRMD6, FRMPD2, FURIN, FUT7, G6PD, GAS1, GAS2, GAS6, GAS7, GATA3, GCA, GCLM, GCNT1, GCNT2, GCSAM, GFOD1, GIMAP5, GIMAP6, GLIPR2, GNAI1, GP5, GPR15, GPR155, GPSM1, GRAP2, GRIP1, GRK5, GRN, GSAP, GSTP1, GTF2IRD1, GXYLT2, GZMA, HCK, HDAC4, HDC, HES4, HES5, HHEX, HIRA, HK2, HLA-DPA1, HLA-DPB1, HLA-DQB1, HLA-DRA, HLA-DRB1, HLX, HMGCR, HMGCS1, HRH4, HSDL2, HSPA4, HTRA3, ICA1L, ID1, IDH3A, IFITM3, IGF2BP3, IGFBP7, IGSF3, IL12RB1, IL32, IL6R, IL6ST, INPP4B, INPP5D, INSIG1, INSYN2A, IQGAP2, IRF8, ITGA4, ITGAL, ITGAM, ITGAX, ITGB2, ITGB5, ITPR3, JAK1, JUP, KANSL3, KCNG3, KCNK17, KCTD12, KDM7A, KIAA1549, KIF13A, KIF3A, KIRREL1, KLF2, KPNB1, LAMC2, LCP1, LIN28B, LPAR6, LRP4, LRP6, LRRC25, LRRC28, LRRC32, LSS, LTF, LYZ, MAF, MAFB, MAMDC2, MARCKS, MBP, MEF2C, MEST, MET, MGAM, MILR1, MLC1, MMP8, MMP9, MNDA, MPEG1, MPO, MRC2, MS4A1, MS4A6A, MT-ND3, MTA3, MTHFD2, MTURN, MYCN, MYLIP, MYO15B, MYO1B, MYO7B, NAAA, NAV2, NBEA, NCF1, NCKAP1, NCR3, NDFIP2, NDRG1, NDST3, NECTIN1, NECTIN2, NEIL2, NFAM1, NFE2, NFIC, NFKBIA, NHSL3, NIBAN3, NLGN4X, NMT2, NOMO2, NOP53, NPIPA8, NPIPB6, NPPC, NRXN3, NT5E, NUDT8, OAS2, OLFM4, OLFML2B, OSBPL1A, P2RY10, P2RY11, P2RY2, PADI4, PCGF5, PDE4B, PDGFA, PDGFC, PDGFRB, PFKFB2, PGPEP1L, PHC3, PHLDB2, PIK3AP1, PIK3CG, PITPNM2, PLCG1, PLCH2, PLEC, PLPP3, PLXDC2, PLXNA3, PLXNB2, PPEF1, PPM1L, PPP2R5D, PRAG1, PRDM1, PRKCA, PRKCB, PRKCH, PROM1, PROSER3, PRR5L, PRUNE2, PSD3, PTCRA, PTGER4, PTPN12, PTPN6, PTPRC, PTPRD, PTPRJ, PTPRK, PYGL, RAB11FIP3, RAB31, RAB3D, RAB8B, RAP2B, RAPGEF2, RAPGEF5, RASGRP1, RASL12, RCBTB2, RDH10, RDH11, RGPD1, RGPD2, RGPD3, RGS12, RHOU, RHPN1, RIMBP2, RIMKLB, RIN2, RNF152, RNF168, RNF213, RNF217, RNF6, RPL12, RPL22, RPL31, RPL38, RPL39, RPS10-NUDT3, RPS24, RUNX1, S100A12, S100A8, S100A9, SAMHD1, SBSPON, SCARB2, SCARF1, SCD, SCML1, SCN3A, SCN7A, SEMA7A, SERHL2, SERPINA1, SESN3, SFT2D1, SGTB, SH3BP4, SH3PXD2B, SHANK3, SHFL, SHQ1, SIPA1L2, SIT1, SKAP1, SLC11A1, SLC16A9, SLC25A23, SLC25A29, SLC25A37, SLC26A11, SLC2A6, SLC4A4, SLC7A8, SMAD3, SMOX, SMURF2, SNAP29, SNRPE, SNTB1, SOCS2, SPARC, SPATS2L, SPIRE1, SPSB1, SPTA1, SPTLC3, SRBD1, ST3GAL1, ST3GAL6, STAB1, STAT1, SULT1A4, SYT1, TANC2, TBC1D9, TBCA, TBCD, TCF4, TENT5C, TEX15, TFRC, TLR7, TMEM106C, TMEM163, TMEM64, TMSB10, TNFAIP2, TNFRSF10B, TNFRSF13C, TNFRSF21, TOP1MT, TP53I11, TP53INP1, TPCN1, TPI1, TREML2, TRIB2, TRIM25, TSHZ3, TSPAN2, TTC9, UBE2Q1, UMODL1, UQCRC2, USP46, VASH1, VWF, WARS1, WDFY2, WDFY3, ZBTB10, ZBTB16, ZC3H8, ZDHHC19, ZEB2, ZNF223, ZNF318, ZNF516, ZNF831

Column: BLOOD_BLD-2024-027020-mmc3.xls-Table_S11-Notch1_and_LMO2_NL_only
Genes (272): ABCA1, ABCA2, ABTB2, ACAT2, ACP5, ACSL1, ACY3, ADA, ADCYAP1, AKAP13, ALOX5, ANK3, ANKH, APCDD1, APOBR, ARHGEF11, ARSG, BAALC, BAG3, BCL11A, CAD, CALCOCO1, CALHM2, CAT, CCND2, CCNI2, CCR8, CD1A, CD1B, CD1D, CD1E, CD244, CD28, CD300A, CD3D, CD3G, CD40LG, CD68, CD74, CDC42BPB, CDH1, CENPH, CFAP73, CFH, CHD7, CHD9, CHI3L2, CIITA, CLEC7A, CLECL1, CNKSR2, CNPY3, COL1A2, CORO6, CPA2, CPA4, CR1, CR2, CRTAM, CTNND1, CXCL8, CYB561, CYBB, CYP51A1, CYRIA, CYTH4, DDIT4, DENND3, DGKD, DGKH, DHCR24, DKK1, DLG3, DLGAP4, DOCK9, DOK3, E2F2, ELFN2, ENTPD7, EPHB1, ERG, ESPL1, ETS1, FADS1, FADS2, FAM167A, FANCD2, FBLN2, FBLN7, FBRS, FCGR2A, FDFT1, FDPS, FGR, FLRT2, FSTL3, FZD3, GAS1, GAS6, GAS7, GATA3, GBP1, GLIPR2, GPHRB, GPR15, GPRC5C, GRIP1, GSDMB, GSTP1, GXYLT2, GZMA, H2AC11, H2AC19, H2AC20, H2AC4, H2AC8, H2BC11, H2BC17, H2BC3, H3C10, H3C13, H3C2, H3C7, H3C8, H4C1, H4C14, H4C2, H4C3, H4C4, H4C8, H4C9, HCK, HES1, HES4, HEYL, HIRA, HLA-DPB1, HLA-DQB1, HLA-DRA, HMGCR, HMGCS1, HSH2D, IFI44L, IGF1R, IL6R, ITGAM, ITGB5, JUP, KCNAB2, KCNG3, KIFC3, KIRREL1, KLF2, LAMC1, LPCAT1, LPCAT2, LRP4, LRRC20, LTBP4, LTBR, LUC7L3, LYN, LYZ, MAF, MAFB, MBOAT7, MCM6, MEF2C, MEST, MPEG1, MPO, MSMO1, MTHFD2, MYLIP, MYO1F, MYO7B, NAAA, NAV2, NCF1, NDFIP1, NDRG1, NDUFAF5, NEB, NHSL3, NLGN4X, NPIPA7, NPPC, NRXN3, NUDT8, OLFML2B, P2RY11, P2RY2, PCGF5, PDE4D, PDGFA, PDK1, PEAK1, PI16, PKIB, PLEKHG3, PLPP1, POLR3G, PPEF1, PPM1L, PREX1, PRKCA, PTCRA, PTGER4, PTPN23, PXDN, PYHIN1, RAB3IP, RAG2, RAPGEF5, RGPD1, RGPD2, RGPD3, RHOU, RNF125, RUNX1T1, S100A11, SAMHD1, SCN9A, SCRN1, SEMA7A, SERPING1, SH3PXD2B, SHQ1, SIK1, SIVA1, SLC15A3, SLC16A6, SLC41A1, SLC44A1, SLC7A8, SMOX, SPATS2L, SPI1, SPRED1, SPSB1, SQLE, SSH2, STAB1, STAG3, STARD9, STON2, STS, STX3, TBCD, TEC, TFRC, THEMIS2, TIAM1, TMEM106A, TMEM163, TMEM170B, TNFAIP2, TNFRSF13C, TNS3, TP53I11, TP53INP1, TSPAN17, TSPAN2, TTN, ULK2, VCAN, VWDE, WDFY3, XBP1, ZDHHC19, ZNF462, ZNF831

Column: BLOOD_BLD-2024-027020-mmc3.xls-Table_S11-Notch1_and_LTB_NLTB_only
Genes (427): ABCA1, ABHD6, ABI3, ABR, ABTB2, ACE, ACP5, ACSL1, ACTN1, ACVR2B, ADAM19, ADCYAP1, ADGRD1, ADGRE2, AFF3, AGRN, AIG1, ALOX5, ANGPT2, ANXA2, APBB2, APH1B, APOL4, AQP3, ARHGAP20, ARHGAP21, ARHGAP33, ARHGEF11, ARHGEF17, ARID5B, ARL5B, ARSG, ASCL1, ATP11A, ATP6V1B2, B3GNT2, BAALC, BCL11A, BLVRA, C3AR1, CA8, CAB39L, CACNA2D3, CALD1, CALHM2, CAPG, CAPN2, CASP3, CAT, CCBE1, CCNA1, CCNI2, CD180, CD200R1, CD28, CD300A, CD38, CD3E, CD3G, CD48, CD7, CD80, CD96, CDC42BPA, CDC42BPB, CDH1, CENPV, CEP70, CFH, CHI3L2, CHN2, CHST15, CLEC4A, CLEC7A, CNN2, COL4A1, COL4A2, COL5A2, CPA4, CR1, CR2, CREB3L1, CRTAC1, CRTAM, CRYBB1, CRYBG3, CSF2RA, CTTNBP2NL, CUEDC1, CUX1, CXCL8, CYB561, CYBB, CYFIP1, CYRIA, CYSLTR2, DAND5, DCHS1, DENND2D, DENND3, DKK1, DLG3, DOCK9, DST, DUSP2, EFEMP1, EFHD2, ELFN2, ELMO2, EMILIN2, ENC1, ENPP1, ENTPD7, EPB41L5, EPHB1, ESYT2, ETS1, ETS2, FAM107B, FAM156A, FAM47E, FAM81A, FBLN7, FERMT2, FGL2, FGR, FSTL3, FZD3, GALNT6, GAS1, GAS6, GAS7, GBP1, GCNT2, GIMAP5, GLP1R, GNAL, GP5, GPR15, GPR17, GPR183, GPR68, GRID2IP, GRN, GSN, GXYLT2, GZF1, GZMA, HCK, HECTD2, HEMGN, HES1, HES4, HIRA, HIVEP1, HLA-DQA1, HMGCS1, HPGD, HRH2, HSH2D, HSPA8, IFITM3, IGF1R, IGF2BP2, IKZF3, IL10RA, IL17RB, IL3RA, IL6R, IQGAP2, IRF5, IRF8, ITGAE, ITGAM, ITGB5, ITM2A, ITPRIPL2, JPH1, KAT2B, KCNA1, KCNA3, KCNG3, KCNMB4, KCTD12, KIF1C, KIF26B, KIF3A, KIT, LAMB1, LEF1, LGALS1, LIMCH1, LIN28B, LMO4, LOXL3, LRP4, LRRC25, LRRC32, LYN, LZTS1, MAF, MAFB, MAL, MAP3K5, MCOLN3, ME1, MEST, MEX3A, MFSD6, MIPOL1, MMP15, MMRN1, MPEG1, MPO, MSC, MSRB3, MTHFD2, MTMR6, MTURN, MYBL1, MYH10, MYO1E, MYO1F, MYO7B, NAAA, NACC2, NAV2, NCAM1, NCF1, NCF2, NCOA4, NDRG1, NECAP2, NEK6, NEURL1, NFATC4, NFIX, NINJ2, NKG7, NLGN4X, NLN, NMRK1, NMUR1, NOL4L, NPPC, NR4A1, NRXN3, NT5DC3, OAS3, OLFML2B, OPHN1, OSBPL1A, OTUD7B, P2RY11, P2RY2, PAPPA2, PCDH10, PCGF5, PCYT1B, PDGFA, PDGFRB, PEX13, PFKFB2, PGAP1, PHLDB2, PI4KA, PIEZO2, PLEK, PLPP1, PLPP3, PLVAP, PLXNC1, PLXND1, PNOC, POMT1, POU2AF1, POU6F1, PPAN, PPEF1, PPM1L, PRDM1, PREX1, PRKCA, PRKCH, PRKD3, PRMT2IP, PRR5, PRRC2B, PRSS57, PSTPIP2, PTBP3, PTGER2, PTPRK, PXDN, PYGL, RAB11FIP4, RAB27B, RAB31, RAB3IP, RAB43, RAB8A, RALB, RARG, REEP5, RGPD1, RGPD2, RGPD3, RGPD8, RGS9, RHOBTB2, RHOU, RIOX2, RNF168, RNF213, RRBP1, RUFY3, S100A11, S100A4, S100A6, S1PR1, SAMHD1, SATB1, SBK1, SCARF1, SCGB3A1, SCN3A, SCN9A, SEC31B, SECTM1, SERPINB9, SERPING1, SGIP1, SH3BGRL2, SH3PXD2B, SH3TC1, SHQ1, SIGLEC12, SIGLEC5, SIGLEC6, SKAP1, SLAMF6, SLC15A3, SLC16A7, SLC16A9, SLC25A13, SLC37A1, SLC44A1, SLC7A8, SLX1A, SLX1B, SMCO4, SMYD3, SOCS2, SORD, SORL1, SOX4, SPOPL, SPRED1, SPRY1, SPSB1, SPTA1, SREBF2, SRGN, SSH2, ST3GAL1, STAB1, STAT5A, STK17B, STS, STT3B, STX3, SUCNR1, SV2C, SYNE1, TBCD, TCF7L2, TDRD7, TENT5C, TET1, TFEC, TFPI, TFRC, THBD, TIAM1, TLE4, TMEM158, TMEM163, TMEM64, TNFAIP2, TNFAIP3, TNFRSF10B, TNFRSF11A, TNK2, TNS1, TNS3, TP53I11, TRAM2, TRAP1, TRIM58, TSPAN2, TTC39B, TTC9, TUBA4A, TUBB6, UBASH3B, UBE2E3, ULK2, USP46, VASH1, VASH2, VSIR, VWA8, VWDE, WASF1, WDFY3, WNK1, WWC2, XBP1, ZBED3, ZBTB16, ZC3H8, ZFHX3, ZFTA, ZFYVE9, ZNF331, ZNF704, ZNF709

Column: BLOOD_BLD-2024-027020-mmc3.xls-Table_S11-Intersection_N_NL
Genes (128): ABCA1, ABTB2, ACAT2, ACP5, ACSL1, ACY3, ADA, ADCYAP1, AKAP13, APCDD1, ARHGEF11, ARSG, CAT, CCNI2, CCR8, CD1B, CD1D, CD1E, CD244, CD28, CD300A, CD3D, CD3G, CD74, CDC42BPB, CDH1, CHD7, CHI3L2, COL1A2, CR1, CR2, CRTAM, CTNND1, CXCL8, CYBB, CYP51A1, DHCR24, ELFN2, EPHB1, ERG, ETS1, FADS1, FADS2, FAM167A, FBLN2, FDFT1, FGR, FLRT2, GAS1, GAS6, GAS7, GATA3, GLIPR2, GPR15, GRIP1, GSTP1, GXYLT2, GZMA, HCK, HES4, HIRA, HLA-DPB1, HLA-DQB1, HLA-DRA, HMGCR, HMGCS1, IL6R, ITGAM, ITGB5, JUP, KCNG3, KIRREL1, KLF2, LRP4, LYZ, MAF, MAFB, MEF2C, MEST, MPEG1, MPO, MTHFD2, MYLIP, MYO7B, NAAA, NAV2, NCF1, NDRG1, NHSL3, NLGN4X, NPPC, NRXN3, NUDT8, OLFML2B, P2RY11, P2RY2, PCGF5, PDGFA, PPEF1, PPM1L, PRKCA, PTCRA, PTGER4, RAPGEF5, RGPD1, RGPD2, RGPD3, RHOU, SAMHD1, SEMA7A, SH3PXD2B, SHQ1, SLC7A8, SMOX, SPATS2L, SPSB1, STAB1, TBCD, TFRC, TMEM163, TNFAIP2, TNFRSF13C, TP53I11, TP53INP1, TSPAN2, WDFY3, ZDHHC19, ZNF831

Column: BLOOD_BLD-2024-027020-mmc3.xls-Table_S11-Intersection_N_NLTB
Genes (133): ABCA1, ABTB2, ACP5, ACSL1, ACTN1, ADCYAP1, ARHGEF11, ARHGEF17, ARSG, CAB39L, CAT, CCNI2, CD180, CD28, CD300A, CD38, CD3E, CD3G, CDC42BPB, CDH1, CHI3L2, CHST15, COL4A1, CR1, CR2, CREB3L1, CRTAM, CXCL8, CYBB, CYFIP1, DENND2D, DST, ELFN2, EMILIN2, EPHB1, ETS1, ETS2, FAM47E, FGR, GAS1, GAS6, GAS7, GCNT2, GIMAP5, GP5, GPR15, GRN, GXYLT2, GZMA, HCK, HES4, HIRA, HMGCS1, IFITM3, IL6R, IQGAP2, IRF8, ITGAM, ITGB5, KCNG3, KCTD12, KIF3A, LIN28B, LRP4, LRRC25, LRRC32, MAF, MAFB, MEST, MPEG1, MPO, MTHFD2, MTURN, MYO7B, NAAA, NAV2, NCF1, NDRG1, NLGN4X, NPPC, NRXN3, OLFML2B, OSBPL1A, P2RY11, P2RY2, PCGF5, PDGFA, PDGFRB, PFKFB2, PHLDB2, PLPP3, PPEF1, PPM1L, PRDM1, PRKCA, PRKCH, PTPRK, PYGL, RAB31, RGPD1, RGPD2, RGPD3, RHOU, RNF168, RNF213, SAMHD1, SCARF1, SCN3A, SH3PXD2B, SHQ1, SKAP1, SLC16A9, SLC7A8, SOCS2, SPSB1, SPTA1, ST3GAL1, STAB1, TBCD, TENT5C, TFRC, TMEM163, TMEM64, TNFAIP2, TNFRSF10B, TP53I11, TSPAN2, TTC9, USP46, VASH1, WDFY3, ZBTB16, ZC3H8

Column: BLOOD_BLD-2024-027020-mmc3.xls-Table_S11-Intersection_NL_NLTB
Genes (119): ABCA1, ABTB2, ACP5, ACSL1, ADCYAP1, ALOX5, ARHGEF11, ARSG, BAALC, BCL11A, CALHM2, CAT, CCNI2, CD28, CD300A, CD3G, CDC42BPB, CDH1, CFH, CHI3L2, CLEC7A, CPA4, CR1, CR2, CRTAM, CXCL8, CYB561, CYBB, CYRIA, DENND3, DKK1, DLG3, DOCK9, ELFN2, ENTPD7, EPHB1, ETS1, FBLN7, FGR, FSTL3, FZD3, GAS1, GAS6, GAS7, GBP1, GPR15, GXYLT2, GZMA, HCK, HES1, HES4, HIRA, HMGCS1, HSH2D, IGF1R, IL6R, ITGAM, ITGB5, KCNG3, LRP4, LYN, MAF, MAFB, MEST, MPEG1, MPO, MTHFD2, MYO1F, MYO7B, NAAA, NAV2, NCF1, NDRG1, NLGN4X, NPPC, NRXN3, OLFML2B, P2RY11, P2RY2, PCGF5, PDGFA, PLPP1, PPEF1, PPM1L, PREX1, PRKCA, PXDN, RAB3IP, RGPD1, RGPD2, RGPD3, RHOU, S100A11, SAMHD1, SCN9A, SERPING1, SH3PXD2B, SHQ1, SLC15A3, SLC44A1, SLC7A8, SPRED1, SPSB1, SSH2, STAB1, STS, STX3, TBCD, TFRC, TIAM1, TMEM163, TNFAIP2, TNS3, TP53I11, TSPAN2, ULK2, VWDE, WDFY3, XBP1

Column: BLOOD_BLD-2024-027020-mmc3.xls-Table_S11-Intersection_N_NL_NLTB
Genes (78): ABCA1, ABTB2, ACP5, ACSL1, ADCYAP1, ARHGEF11, ARSG, CAT, CCNI2, CD28, CD300A, CD3G, CDC42BPB, CDH1, CHI3L2, CR1, CR2, CRTAM, CXCL8, CYBB, ELFN2, EPHB1, ETS1, FGR, GAS1, GAS6, GAS7, GPR15, GXYLT2, GZMA, HCK, HES4, HIRA, HMGCS1, IL6R, ITGAM, ITGB5, KCNG3, LRP4, MAF, MAFB, MEST, MPEG1, MPO, MTHFD2, MYO7B, NAAA, NAV2, NCF1, NDRG1, NLGN4X, NPPC, NRXN3, OLFML2B, P2RY11, P2RY2, PCGF5, PDGFA, PPEF1, PPM1L, PRKCA, RGPD1, RGPD2, RGPD3, RHOU, SAMHD1, SH3PXD2B, SHQ1, SLC7A8, SPSB1, STAB1, TBCD, TFRC, TMEM163, TNFAIP2, TP53I11, TSPAN2, WDFY3

Column: BLOOD_BLD-2024-027020-mmc6.xls-Table_S14-HES4_Up
Genes (1125): AAMP, AARS1, ABCB6, ABCC1, ABCC5, ABCD4, ABCF1, ABCG1, ABHD4, ABR, ACAD10, ACADVL, ACAP3, ACIN1, ACO2, ACOT7, ACTN4, ADAMTS17, ADGRB2, ADGRG1, ADNP, ADSS2, AEBP1, AFF1, AGPAT5, AHCY, AHCYL1, AHDC1, AIF1, AIRIM, AKAP1, AKAP13, AKAP17A, AKAP8, ALDH3B2, ALYREF, AMH, AMT, ANKFY1, ANKH, ANKHD1, ANKRD11, ANKRD13A, ANKRD13B, ANKRD17, ANKRD28, ANKRD30BL, ANKS1A, ANKZF1, ANO8, ANP32A, ANP32B, ANP32E, ANTXR1, AP1G2, AP3D1, APBB1IP, APBB3, APEH, APLP2, APOBR, APP, ARHGAP17, ARHGAP35, ARHGDIA, ARHGEF2, ARHGEF25, ARID1A, ARID1B, ARPP21, ASAP1, ASCC2, ASS1, ASXL1, ASXL2, ATF4, ATF5, ATIC, ATN1, ATP11A, ATP13A2, ATP1A3, ATP1B3, ATP2A1, ATP2A2, ATP6AP1, ATP6V0A1, ATP6V0C, ATP6V1B2, ATXN10, ATXN1L, ATXN2, ATXN2L, AURKB, AUTS2, B3GAT1, B4GALNT1, B4GALT5, BAG6, BAHD1, BAP1, BBS2, BBX, BCL11A, BCL11B, BCL2, BCL2L2, BCL7A, BCL9, BCL9L, BCOR, BCORL1, BCR, BICD2, BICRAL, BIN3, BLCAP, BLMH, BLTP2, BOLA2, BRD1, BRD2, BRD3, BRD4, BRD7, BRD9, BRPF1, BRPF3, BSN, C1orf35, CABLES2, CACNB1, CAD, CALM1, CALN1, CAMSAP1, CAMTA2, CAPNS1, CASC3, CBFA2T3, CBFB, CBL, CBLL1, CBS, CBX1, CBX5, CBX6, CC2D1A, CCDC117, CCDC137, CCDC69, CCHCR1, CCNK, CCNL2, CD1E, CD3E, CD5, CD99, CD99L2, CDC123, CDC26, CDC37, CDC45, CDIP1, CDK11A, CDK11B, CDK13, CDK5RAP2, CDK5RAP3, CDKN1A, CELF1, CELSR2, CEP104, CEP131, CEP250, CEP83, CEP85, CES2, CGGBP1, CGN, CHAF1A, CHAF1B, CHCHD3, CHD2, CHD3, CHD7, CHERP, CHKA, CHLSN, CHMP2A, CHMP4A, CHMP4B, CHRAC1, CHRNA2, CHTF18, CIC, CIRBP, CIT, CIZ1, CLASP1, CLASP2, CLEC16A, CLK2, CLSTN1, CMAS, CMIP, CNN3, CNOT12, CNOT3, CNP, CNST, CNTROB, COASY, COL7A1, COMT, COPG1, COPS6, COQ8A, COX15, CPLANE2, CPSF1, CPSF7, CREB3, CREBBP, CSK, CSNK1D, CSNK2B, CSTB, CTDP1, CTDSP2, CTPS1, CTSD, CUL4A, CUL9, CUX1, CXXC1, CYB561A3, CYFIP2, DAB2, DAXX, DBF4B, DCAF8, DCLK3, DDX11, DDX17, DDX23, DDX24, DDX42, DDX5, DDX51, DDX54, DDX55, DENND2D, DENND4B, DGKA, DHPS, DHRS4, DHX33, DHX37, DHX38, DIAPH1, DIDO1, DIS3L2, DKC1, DLGAP4, DMPK, DNAAF5, DNAJB6, DNM1, DNMBP, DOCK2, DOT1L, DPP7, DPYSL2, DTX4, DUS1L, DYNC1LI2, DYNC2I1, DYNLL2, EBAG9, ECE1, ECPAS, EDEM2, EDF1, EEF2, EFNA5, EHMT1, EHMT2, EIF1, EIF2B1, EIF2B5, EIF2S2, EIF3A, EIF3B, EIF3C, EIF4E2, EIF4EBP2, EIF4G1, EIF4G2, EIF4G3, EIF5B, ELF4, ELK4, EME2, EML3, EN1, ENO2, ENO3, ENTPD5, ENTR1, EP300, EP400, EPHX2, ERCC5, ESPL1, ESR2, EVL, EXO1, EXOC3, EXOSC2, EZH2, FAM120A, FAM120AOS, FAM168A, FAM193A, FAM20B, FAM3C, FAM50A, FARSA, FASN, FBRS, FBRSL1, FBXO31, FBXO34, FBXO46, FCHO1, FGD1, FKBP2, FKBP5, FLII, FMNL1, FMR1, FNBP1, FOXJ2, FOXK1, FOXM1, FOXP4, FOXRED2, FUS, FYB1, FYCO1, FYN, FYRD1, GAA, GAB2, GALNT2, GAR1, GATA3, GATAD2A, GATAD2B, GBA2, GBF1, GEMIN4, GFOD1, GGA3, GIGYF1, GIPC1, GLI3, GMDS, GNAO1, GNAS, GNAZ, GNB1, GOLGA6L4, GOLGA8A, GOLGA8B, GORASP1, GOT2, GPATCH4, GPATCH8, GPHN, GPI, GRIPAP1, GSE1, GTF2A1, GTF2F1, GTF2H4, GTPBP1, GTPBP3, GTPBP4, GVQW3, H2BC15, H2BC21, H6PD, HAUS5, HCFC1, HDGFL2, HDGFL3, HDLBP, HECTD3, HECTD4, HEG1, HGS, HHIP, HIPK2, HIRA, HIVEP3, HK1, HMGN2, HMGXB4, HNRNPA0, HNRNPA2B1, HNRNPA3, HNRNPAB, HNRNPD, HNRNPDL, HNRNPH1, HNRNPH3, HNRNPL, HNRNPUL2, HPS4, HS1BP3, HSD17B4, HSF1, HSPA1B, HUWE1, HYI, ICAM5, IDH3G, IFT122, IFT140, IFT54, IGF1R, IGF2R, IKBKB, ILF3, ILRUN, IMPDH2, INF2, ING2, ING5, INO80, INTS1, INTS3, IPO4, IQGAP3, IREB2, IRF2BP2, ISY1-RAB43, ITGAL, ITPR3, JRK, KANK2, KAT6A, KAT6B, KAT7, KBTBD11, KCNAB2, KCNAB3, KDM2A, KDM2B, KDM3B, KDM5C, KDM5D, KDM6B, KHDC4, KHDRBS1, KHNYN, KHSRP, KIAA0753, KIF13B, KIF21B, KIF3A, KIF3C, KLF15, KLHL21, KLHL23, KMT2D, KPNA1, KRABD3, KREMEN1, KRI1, LANCL2, LARP1, LEF1, LEMD2, LEMD3, LENG8, LETM1, LGALS8, LIG1, LIMK1, LMAN1, LMNB1, LMO7, LMTK2, LRFN1, LRFN3, LRP4, LRRC45, LRRC47, LRRC59, LSM14A, LSM14B, LUC7L, LUC7L2, LUC7L3, LY6G5B, LZTR1, LZTS1, MACROH2A1, MADD, MAFG, MAFK, MAGED4B, MAGEE1, MAK16, MALSU1, MAML1, MAN2A2, MAN2C1, MAP1A, MAP2K3, MAP2K5, MAP2K7, MAP4, MAP4K4, MAP7D1, MAPK7, MAPK8IP3, MARVELD1, MAT2A, MAZ, MBD6, MBOAT2, MCM10, MCM3, MCM4, MCM6, MCM7, MDC1, MED12, MEF2D, MESD, METAP1, METAP1D, MFAP3, MGRN1, MIDEAS, MIEF1, MINK1, MKI67, MKNK2, MLLT1, MNT, MORC2, MRM2, MRNIP, MRTFA, MST1, MT-ATP6, MT-ATP8, MT-CO1, MT-CO2, MT-CO3, MT-CYB, MT-ND1, MT-ND2, MT-ND4, MT-ND5, MT-ND6, MTA1, MTA3, MTCL2, MTDH, MTERF4, MTHFD1, MTHFD1L, MTMR1, MTSS2, MUS81, MUTYH, MYBBP1A, MYCBP2, MYO18A, MYO9B, MYPOP, MZF1, NAA40, NBEAL2, NBPF3, NCBP3, NCOA6, NCOR2, NDUFAF3, NDUFB10, NEURL4, NF2, NFATC1, NFIC, NINL, NISCH, NKD2, NLGN2, NLGN3, NOL4L, NOLC1, NOP14, NOP56, NOP9, NOTCH3, NPHP4, NPIPA1, NPIPB3, NPIPB4, NPIPB5, NPRL3, NR1D1, NR2C2, NRDC, NRROS, NSD2, NSMAF, NSUN2, NUCLEOLIN, NUDC, NUDT3, NUFIP1, NUFIP2, NUP210, NUP62, NXF1, ODF2, OGFOD3, OGT, OSBP, OSGEP, P2RY8, P4HB, PABIR2, PABPC1, PABPC1L, PABPC4, PABPN1, PACSIN2, PAFAH1B1, PAK2, PAN2, PAQR6, PARN, PARP1, PARP2, PBX2, PCBP2, PCBP3, PCNT, PCYT1A, PDAP1, PDCD4, PDCD7, PDHA1, PDIA3, PDXK, PELI3, PELP1, PER2, PEX14, PFAS, PFN2, PHACTR4, PHF1, PHF10, PHF13, PHF2, PHF21A, PHF7, PHRF1, PIAS2, PIEZO1, PIK3R2, PIP4K2C, PITPNM2, PITRM1, PKP4, PLA2G6, PLAA, PLAGL2, PLK1, PLOD1, PLXNA1, PLXND1, PNMA1, PNN, PNPLA8, POFUT1, POLA2, POLE, POLR1A, POLR1G, POLR2A, POLR3H, POM121, POP1, POU3F2, PPAN, PPARG, PPARGC1B, PPFIA1, PPIL2, PPIP5K1, PPM1G, PPP1R15A, PPP1R3E, PPP2R3B, PPP3R1, PPP5C, PPP6R1, PPRC1, PQBP1, PREP, PRKACA, PRKCSH, PRKD2, PROCA1, PROSER1, PRPF19, PRPF4, PRPF6, PRPF8, PRR12, PRR14, PRR3, PRRC2A, PRRC2B, PSMC3, PSMD12, PSMD2, PSMD7, PSME3, PSMG2, PTBP1, PTMA, PTMS, PTOV1, PTPN18, PTPN23, PUM1, QSOX2, R3HCC1, R3HDM2, RAB11FIP1, RAB11FIP3, RAB14, RABEP1, RABGAP1, RABL2A, RAD54L, RAD54L2, RAI1, RALGDS, RALY, RANBP1, RASA4, RAVER1, RBFA, RBM10, RBM19, RBM33, RBM6, RCC1, RCOR1, RECQL5, RELA, RERE, REXO1, RFTN1, RFX1, RFX8, RHOBTB2, RIMS3, RIN3, RIOK1, RIPK4, RNASEH1, RNF10, RNF123, RNF187, RNF213, RNF220, RNF40, RNF8, RNPEPL1, RPAIN, RPAP1, RPIA, RPL36AL, RPLP1, RPRD2, RPS4X, RPTOR, RREB1, RRM2, RRP1, RRP12, RRP1B, RRS1, RSRC2, RTF2, RTL10, RTN3, RUBCNL, RUFY1, RUNX1, RUNX3, RXRB, S100A11, S100PBP, SAFB, SAFB2, SAP130, SAPCD1, SART1, SART3, SCAF1, SCAF4, SCAMP4, SCARB1, SCPEP1, SDF4, SDHA, SEC14L1, SEC16A, SEC24C, SEC31B, SEMA4D, SERPINB2, SERPINB8, SERTAD2, SETD1A, SETD1B, SETD5, SETMAR, SF1, SF3A1, SF3A2, SF3A3, SF3B2, SF3B3, SFI1, SFPQ, SGK1, SH2B1, SHMT2, SIPA1L3, SKI, SKIC2, SKP1, SLC1A4, SLC20A1, SLC25A37, SLC2A11, SLC38A10, SLC39A7, SLC6A15, SLC6A6, SLC7A1, SLC7A3, SLC7A5, SLC8B1, SLC9A1, SLCO4A1, SLIT1, SLX4, SMAD3, SMAD4, SMARCA4, SMARCC1, SMARCC2, SMC1A, SMG6, SMG9, SMIM45, SMNDC1, SMOX, SMTN, SMURF1, SNRNP70, SNRPA, SNRPA1, SNRPF, SNX29, SOX12, SOX4, SOX5, SP1, SP2, SPAG9, SPATA13, SPATA33, SPEN, SPG21, SPIRE2, SPPL2B, SRCAP, SRP68, SRRM1, SRRM2, SRRT, SRSF4, SRSF5, SSBP3, SSRP1, STARD7, STARD9, STK24, STK35, STK40, STMN1, STRIP2, STRN4, STX1A, STX2, STXBP1, SUFU, SUGP2, SUPT6H, SUPV3L1, SURF6, SUV39H1, SYMPK, SYNE1, SYNGAP1, SYNM, SYVN1, SZT2, TACC3, TAF3, TAF4, TAF6, TALDO1, TAOK2, TAPBP, TARBP1, TARDBP, TBC1D10B, TBC1D14, TBC1D9B, TBL1X, TCERG1, TCF25, TCF7, TCF7L2, TCHP, TCOF1, TCP1, TECPR1, TENT4A, TESK1, TESPA1, TET3, TEX19, TFAP4, TGFB1, TGOLN2, THRAP3, TICRR, TIMELESS, TJP2, TLE3, TMCO6, TMEM184B, TMEM185B, TMEM201, TMEM214, TMEM43, TMEM86B, TNRC18, TNRC6C, TOP1, TOP1MT, TOP3A, TOP3B, TOPBP1, TP53, TPCN1, TPP1, TRAK1, TRAM2, TRAPPC10, TRAPPC12, TRAPPC9, TRIM25, TRIM28, TRIM62, TSC2, TSEN2, TSNARE1, TSPYL2, TSPYL4, TSR1, TSR2, TTC34, TTLL3, TTLL5, TTPAL, TUBGCP6, TUFM, TUG1, TUT4, TXN2, TYSND1, U2AF1, U2AF2, UBAP2, UBAP2L, UBE2G2, UBE2O, UBE2Q1, UBE2R2, UBE3B, UBE4B, UBN1, UBP1, UBR4, UBR7, UBTF, UBXN11, ULBP1, ULK1, UNC13D, UNG, UNK, UPF1, USF2, USP3, USP31, USP36, USP49, UTP14A, UVSSA, VAMP1, VAMP2, VARS1, VARS2, VCP, VDAC2, VEGFB, VIRMA, VKORC1L1, VPS35, VPS53, WASF2, WASHC2A, WBP11, WDR19, WDR27, WDR3, WDR46, WDR55, WDR6, WDR62, WDR81, WDR82, WDR90, WDTC1, WIPF2, WIZ, WNK2, WWP2, XPO7, YARS1, YBX3, YIPF3, YLPM1, YTHDF1, YWHAB, ZBED4, ZBTB12, ZBTB17, ZC3H18, ZC3H4, ZC3H7B, ZC3H8, ZDHHC7, ZFAND3, ZFHX2, ZFP36L2, ZFP41, ZFP62, ZFY, ZIC2, ZMIZ1, ZMIZ2, ZMYM3, ZMYND11, ZMYND19, ZMYND8, ZNF134, ZNF142, ZNF211, ZNF212, ZNF213, ZNF224, ZNF236, ZNF286A, ZNF326, ZNF331, ZNF343, ZNF362, ZNF445, ZNF473, ZNF507, ZNF580, ZNF582, ZNF589, ZNF592, ZNF609, ZNF623, ZNF629, ZNF646, ZNF692, ZNF777, ZNF841, ZWINT, ZZEF1
